Gene lists read by software from the paper's tables and supplementary files (Rummagene). Names were converted to human gene symbols, whatever the organism studied; row order is not kept.

Genes (1553): A1BG A2M A2ML1 AADACL2 ABCA9 ABCC5 ABHD15 ABR ACBD3 ACOXL ACSL3 ACSL6 ACTA2 ACTR3 ACVR2B ADAMTS19 ADAMTS9 ADAMTSL4 ADARB2 ADD3 ADGRA1 ADGRD1 ADGRF5 ADGRL1 ADGRL3 ADIPOQ ADIRF ADNP ADORA2A ADPGK AFAP1 AGAP2 AGBL1 AGBL4 AGBL5 ALDH1A2 ALDH1A3 ALDH1L1 ALG13 ALG14 ALKBH3 ALOX12 ANK2 ANKRD33B ANKRD34C ANKRD44 ANKRD65 ANO1 ANO3 AP1G2 AP4B1 APOA1 APOBEC3B AQP2 AQP4 AQP5 ARAP1 ARF4 ARHGAP15 ARHGAP26 ARHGAP28 ARHGAP29 ARHGAP31 ARHGAP42 ARHGAP44 ARHGAP5 ARHGEF17 ARHGEF18 ARHGEF19 ARHGEF2 ARHGEF26 ARHGEF3 ARHGEF35 ARHGEF4 ARHGEF7 ARMC2 ARMCX3 ARPP21 ARRDC1 ARRDC3 ARSD ASAH1 ASB15 ASB16 ASH1L ASIC4 ASMTL ASTN2 ATG10 ATOX1 ATP11A ATP13A4 ATP13A5 ATP1A1 ATP1B3 ATP2A1 ATP2B1 ATP2C2 ATP6V0E2 ATP6V1B1 ATXN1 ATXN2 ATXN7L3 B3GALT1 B3GALT5 B4GALT1 B4GALT4 BAALC BACE1 BACH1 BASP1 BAZ1A BAZ2B BBOX1 BCAN BCAR3 BCDIN3D BCL10 BCL2L1 BDNF BEAN1 BET1 BFSP2 BHLHE40 BICD1 BICRA BIRC6 BMAL2 BMF BMP7 BMP8B BNC2 BOK BRPF3 BRWD1 BSG BSN BTBD3 BTBD9 BTG3 BTNL2 BZW1 C10orf67 C10orf71 C10orf95 C1QTNF1 C1QTNF7 C1QTNF9 C1RL C1orf167 C2 C2CD4D C4A C4B C5orf34 C6orf47 C8orf34 CA3 CACNA1C CACNA1G CACNA2D1 CACNA2D3 CACTIN CADM2 CADM3 CALCRL CALHM6 CALML3 CAMTA1 CAMTA2 CAPS2 CARD11 CARD8 CARNMT1 CARS1 CASK CATIP CAVIN2 CBLL1 CBR1 CBR3 CCDC13 CCDC148 CCDC18 CCDC183 CCDC28A CCDC39 CCDC90B CCL3 CCN2 CCN5 CCND2 CCNT2 CCNY CD101 CD109 CD200R1L CD27 CD300LD CD44 CD63 CD81 CDC42 CDH18 CDH23 CDH8 CDK5R2 CDK6 CDKN2B CDYL CEACAM16 CEACAM19 CEBPB CELF2 CENPN CEP250 CERS3 CERS6 CFAP20DC CFAP418 CFAP44 CFAP61 CFLAR CFTR CHL1 CHMP1B CHMP3 CHN2 CHODL CHRM3 CIRBP CKMT2 CLASP1 CLCA4 CLDN10 CLEC12A CLIP1 CLN8 CLRN1 CLSTN2 CLYBL CMKLR2 CNIH3 CNOT10 CNPY2 CNTFR CNTN4 CNTNAP2 COA6 COL16A1 COL18A1 COL4A2 COL5A1 CORO1A CPB2 CPEB1 CPNE8 CPVL CREB3L2 CRPPA CRTC3 CSMD2 CSNK1G2 CSRP1 CSRP3 CTBP1 CTNNA1 CTNNA2 CTXN2 CXXC4 CXXC5 CYLD CYP1B1 CYP2U1 CYP4A22 CYP51A1 CYYR1 DAAM2 DAB1 DACT3 DAOA DARS1 DBH DBX2 DCHS1 DCST1 DCTN1 DCUN1D2 DDC DDIT4L DDN DDX11 DDX39B DDX59 DENND3 DENND5B DENND6A DEPDC1 DEPTOR DGUOK DHDDS DHRS4 DIAPH1 DIAPH2 DIAPH3 DICER1 DIO2 DIP2C DIRAS3 DIS3L DLG1 DLG2 DLG3 DLG5 DLGAP1 DLGAP2 DLGAP4 DLX6 DMD DMPK DMTF1 DNAAF3 DNAH17 DNAH8 DNAJB8 DNAJC27 DNAJC9 DNMBP DNMT3L DNPEP DOCK4 DOCK8 DOCK9 DPP10 DPP9 DPYD DRC11 DRC4 DSCAM DSEL DSG1 DSG2 DST DTD1 DTNB DUT DYNLRB2 DYRK3 E2F8 EAF1 ECE1 EDNRB EDRF1 EEF1A1 EFCAB14 EFCAB6 EFHD2 EGFLAM EGFR EGLN3 EHBP1 EHD4 EHHADH EHMT2 EIF1AX EIF1B ELAVL4 ELF3 ELFN1 ELMO1 ELN ELOA ELOVL2 EMC1 EML2 EML4 EML6 ENO1 ENOX1 ENTPD1 ENTPD3 EP300 EPB41L1 EPB41L4A EPC1 EPCIP EPHA1 EPHA2 EPHA5 EPN2 EPS15 ERCC8 ERICH3 ERICH6 ESAM ETS1 ETV5 ETV7 EVA1A EVX1 EXD2 EXOC3 EXOSC10 EXTL3 EZR F10 F11 FABP6 FAF1 FAM131B FAM135A FAM13A FAM13B FAM167A FAM170B FAM181A FAM222A FAM3D FAM53B FAM78B FANK1 FARP1 FARSA FBXL19 FBXO34 FBXW7 FER1L6 FEZF1 FGD5 FGF10 FGF12 FGF13 FGF14 FHAD1 FIBCD1 FKBP14 FKTN FLG FLNB FLNC FLVCR2 FMNL1 FMR1 FNDC1 FOCAD FOSL2 FOXC2 FOXD1 FOXD2 FOXD3 FOXG1 FOXN3 FOXO6 FOXP1 FOXP4 FREM2 FRMD3 FRMD6 FRMPD3 FRMPD4 FRY FSIP2 FTCD FUT8 FZD10 G2E3 GABARAPL1 GABPB1 GABRG3 GALNT16 GAS6 GASK1B GATA2 GATA3 GATA6 GBX2 GCC2 GDF5 GDNF GEMIN7 GFOD1 GINS4 GK GLIS2 GLIS3 GLYCTK GNA14 GNAO1 GNAS GNG12 GOLGA4 GORAB GP6 GPAT4 GPC5 GPC6 GPR158 GPR50 GPRC5D GRAMD1A GREM1 GRHL3 GRID1 GRIK1 GRK3 GRM3 GRM5 GRM7 GRM8 GRPEL2 GRTP1 GSN GSTCD GTF2I GTF3C2 GYG2 H1-10 HACL2 HAND2 HAS2 HCFC1 HDAC11 HDAC2 HDAC4 HDAC9 HDHD5 HEATR3 HEBP1 HECW2 HELZ HERPUD2 HEXA HEXIM2 HEY2 HHATL HHIP HID1 HIF1A HILPDA HIPK1 HLA-DQB1 HLA-F HLCS HLTF HLX HM13 HMGA2 HMGN3 HMMR HNF1A HNF4A HOMER3 HORMAD2 HOXA10 HOXA11 HOXC13 HPN HS3ST5 HS6ST2 HSD11B1 HSD17B1 HSD17B3 HSDL2 HSPA12A HSPA2 HTR2A HTR3E HTR5A HTT HUNK HYI ICA1 ID2 IDH1 IDI2 IER3 IER5L IFNG IFT74 IGBP1 IGF2 IGF2BP2 IGFBP7 IGFL2 IGSF11 IGSF21 IGSF22 IL12A IL1R1 IL20RB IL21 IL21R IL6 IL6R ILRUN INHBA INKA2 INO80 INO80D INSYN1 INTS6 INTS6L INTS9 IPO9 IQCF5 IQCH IQCJ-SCHIP1 IRAG1 IRF1 IRS4 IRX4 ISM1 ITCH ITFG1 ITFG2 ITGA2 ITGA5 ITGA6 ITGA9 ITGB2 ITGB5 ITGB8 ITIH4 ITPK1 ITPKB ITPRIP JAKMIP2 JAKMIP3 JARID2 JAZF1 JDP2 JMJD1C JRKL KANSL1 KANSL1L KAZN KBTBD11 KCNAB1 KCND3 KCNH7 KCNIP1 KCNIP2 KCNJ2 KCNJ6 KCNK15 KCNMA1 KCNMB2 KCNQ1 KCNQ2 KCNQ5 KCTD21 KDM4A KHDC1 KIAA1614 KIAA1671 KIAA2012 KIF1C KIF23 KIF25 KIF26B KIF5C KIF9 KIRREL3 KIZ KLC2 KLC4 KLF3 KLHL30 KLHL6 KLRK1 KMT2A KMT2E KRABD1 KRT10 KRT7 KRT73 KRTAP5-1 KRTAP5-2 KTN1 L1CAM L3MBTL2 L3MBTL4 LACTB2 LAMA4 LAMA5 LAMC1 LAMP5 LAMTOR5 LANCL1 LARGE1 LARS2 LATS2 LBX1 LBX2 LCMT1 LCT LDLRAD4 LEF1 LEMD1 LENG8 LGALS8 LGR4 LHFPL3 LHX5 LIF LIFR LILRB1 LIMD1 LIMS1 LIN28B LINGO1 LIPC LIPE LIX1 LIX1L LMCD1 LMF1 LMLN LMNTD2 LMO7 LMX1A LNX1 LOXL1 LPGAT1 LPP LRP1 LRP4 LRRC2 LRRC3B LRRC52 LRRC7 LRRTM4 LSAMP LURAP1L LY86 LYPLAL1 LYST LZTS1 MACC1 MACROD2 MADCAM1 MADD MAFA MAGEA4 MAGEA8 MAGI1 MAGI2 MAL2 MALT1 MAMDC2 MAP3K14 MAP3K20 MAP3K4 MAP3K5 MAP4K1 MAPK10 MAPKAPK5 MAPRE3 MAPT MARCHF11 MAST3 MAST4 MATN1 MBNL1 MCCC1 MCF2L MCHR2 MCM3AP MCM8 MCPH1 MCTP1 MDC1 MDN1 MECOM MED4 MED8 MEF2C MEIS1 MELTF MGAT3 MIA2 MID1IP1 MIF MIS18A MKLN1 MKNK1 MKX MLIP MME MMEL1 MMP2 MMP25 MMP9 MNX1 MORC1 MORC2 MORF4L2 MPPED2 MPRIP MRAP MRGPRF MRGPRG MRPL20 MRPL23 MRPS16 MRPS9 MRTFA MSANTD2 MSC MTMR3 MTOR MTUS2 MUC12 MUC5B MYADM MYB MYCBP2 MYCL MYG1 MYL12A MYL12B MYL6B MYLK MYO16 MYO18B MYO1B MYO3B MYOCD MYOM3 MYOZ3 MYRF MYT1L MZF1 NAALADL2 NADK2 NALCN NAPA NARF NAV2 NCAM1 NCBP2 NCF4 NCKAP5 NCOA7 NDFIP2 NDNF NDP NDST1 NDUFB2 NDUFV2 NEBL NECTIN1 NECTIN3 NECTIN4 NEURL1 NEUROG2 NEXN NFIA NFYC NGF NGFR NHERF1 NHS NIFK NINJ2 NKTR NKX2-1 NKX2-2 NLGN1 NLGN4Y NMBR NNT NOP14 NOP53 NPAS2 NPHP3 NPSR1 NPY2R NQO2 NR2F1 NR2F2 NREP NRG3 NRSN2 NRXN2 NTM NTRK3 NUCB1 NUP153 NUTM2A NUTM2B NXT1 OBI1 OBSCN OCIAD1 ODF2 OGFR OIP5 OOEP OPA1 OR2A1 OSBPL10 OSGEPL1 OSTM1 OSTN OTUD6B OTX2 OVCH1 OVOL1 OXCT1 OXR1 P3H2 P4HA2 P4HA3 PABPC1L2B PABPC4 PABPC5 PACRG PALLD PAN3 PANK1 PANK2 PAPLN PAPPA PAQR5 PAQR9 PARD6G PARM1 PARP11 PAX8 PAXBP1 PAXIP1 PBX1 PCBP1 PCBP3 PCCA PCDH9 PCED1B PCF11 PCOLCE PCSK6 PCYT1B PDC PDCD4 PDE11A PDE2A PDE3A PDE4B PDE6B PDE9A PDK4 PDLIM7 PDYN PDZRN3 PEF1 PENK PEX5L PFN2 PGAP4 PGM5 PGR PHACTR2 PHACTR3 PHC2 PHEX PHKA1 PHKA2 PHLDA1 PHOX2B PIGO PIK3C2B PIK3CD PINK1 PITPNA PITPNM2 PITRM1 PITX1 PIWIL4 PKD1L1 PKIA PKN2 PKP4 PLA2G4C PLA2G4E PLBD1 PLCB2 PLCE1 PLCG1 PLCH1 PLCL2 PLCXD2 PLPPR5 PLS1 PLS3 PLSCR5 PLXNB3 POC1B POLH POPDC1 POT1 POTEF POTEH POU2F2 POU6F2 PPEF1 PPFIA2 PPIC PPM1F PPP1R12A PPP1R14B PPP1R15B PPP1R26 PPP1R35 PPP1R9A PPP3CB PPP4R1 PRC1 PRDM6 PRDM8 PRDX6 PRICKLE2 PRKAG1 PRKAG2 PRKAR1B PRKAR2A PRKAR2B PRKCA PRKCE PRKCH PRKCQ PRKCZ PRKG1 PRKG2 PRKX PRMT5 PROSER2 PROX1 PRPF31 PRPH PRR29 PRR7 PRRT3 PRRX2 PSD2 PSG8 PSMA3 PSMB8 PSMD6 PSMG3 PSPC1 PTCHD1 PTGES2 PTOV1 PTPRD PTPRG PTPRJ PTPRK PTPRN2 PTPRT PVR PXN PXT1 PYCARD R3HDML RAB11B RAB33B RAB5C RABGAP1L RAD21 RAD51 RAET1E RAI1 RALGPS2 RALY RAMP2 RAP2C RAPGEF4 RARA RASAL2 RASGRF2 RASSF1 RASSF8 RBM15 RBM25 RBM26 RBM38 RBM5 RBMS3 RBPMS RCC2 RCCD1 RDH10 REPIN1 RERE RERG RETREG1 RFX5 RGMB RGPD4 RGS5 RHOQ RHOXF1 RHPN1 RIOK2 RIPOR3 RMDN2 RMP64 RNASEH2B RNF103 RNF157 RNF185 RNF186 RNF207 RNF213 RNF217 RNF32 RNF43 ROPN1L ROR1 RORA RORB RPH3AL RPS6KA2 RPS6KB2 RRM1 RTCA RUFY1 RUNDC3A RUNX2 RUNX3 RUSC1 RUVBL1 RXYLT1 SACK1A SACK1C SACS SAMD12 SAMSN1 SAP30L SAPCD1 SATB1 SATB2 SBF2 SBNO1 SCAMP1 SCAND3 SCEL SCG5 SCN1A SCN9A SCOC SCP2D1 SCTR SCUBE1 SDAD1 SDCBP2 SDK1 SEC23A SEC24B SEC62 SEMA3B SEMA3F SEMA5A SEMA6A SEPSECS SEPTIN4 SERTAD3 SERTAD4 SETD4 SEZ6L SFTPD SGMS1 SGMS2 SGO1 SGSM3 SH3BP5 SH3PXD2A SH3RF3 SHANK2 SHROOM3 SIAH2 SIDT1 SIGLEC10 SIM1 SIPA1L1 SIRPG SIX3 SKAP1 SLC12A5 SLC12A9 SLC14A2 SLC16A1 SLC16A12 SLC18A2 SLC1A2 SLC24A3 SLC25A21 SLC25A25 SLC25A30 SLC25A34 SLC25A48 SLC25A5 SLC26A4 SLC26A5 SLC28A2 SLC2A9 SLC35F3 SLC38A2 SLC39A12 SLC41A3 SLC44A4 SLC4A8 SLC5A4 SLC6A1 SLC6A12 SLC6A17 SLC7A11 SLC7A14 SLC8A1 SLC9A3 SLC9A9 SLCO4A1 SLCO5A1 SLFNL1 SLIT1 SLIT3 SMAD1 SMAD5 SMARCA5 SMARCAL1 SMG7 SMIM10L2B SMIM15 SMYD3 SNAI3 SNAP25 SNAP47 SNCA SNED1 SNRK SNTG2 SNX10 SNX9 SOCS2 SORCS3 SORL1 SOX21 SOX5 SOX9 SP2 SPACA6 SPAG5 SPART SPATA13 SPATA17 SPATA3 SPCS3 SPIN4 SPINT1 SPNS2 SPON1 SPRY4 SPTBN1 SRD5A3 SREBF2 SRGAP2 SRGAP3 SRI SRRM2 SSBP3 SSTR5 ST3GAL3 ST3GAL5 ST3GAL6 ST7 ST8SIA6 STAG2 STARD13 STARD4 STARD7 STAT4 STAU2 STEAP2 STEAP3 STIM1 STIM2 STK24 STK32A STPG2 STPG3 STX18 STXBP5 SUCLA2 SUGCT SUPT4H1 SV2C SYBU SYN3 SYNE1 SYNGAP1 SYNM SYNPO2L SYNPR SYP SZT2 TAB2 TAB3 TACR3 TAF1A TAGAP TANK TAPT1 TAT TAX1BP1 TBC1D22A TBC1D26 TBC1D8 TBL1XR1 TBX18 TBX2 TBX3 TBX5 TCEAL3 TCERG1L TCF4 TDRKH TEDC2 TENM3 TESC TET2 TEX26 TEX36 TFAP2A TFAP2E TFPI TGFB2 TGFB3 THAP7 THAP9 THBS1 THBS3 THBS4 THEM5 THOC3 THOC7 THRB THSD4 THUMPD3 THY1 TIAM1 TICAM2 TINAG TIPARP TLR8 TM4SF1 TM4SF19 TMC3 TMCC2 TMCO1 TMEFF2 TMEM108 TMEM132D TMEM139 TMEM147 TMEM202 TMEM212 TMEM220 TMEM254 TMEM26 TMEM44 TMEM51 TMEM72 TMEM82 TMEM92 TMEM9B TMLHE TMPO TMSB15B TMX4 TNFRSF10A TNFRSF14 TNK2 TNS1 TOB1 TONSL TP73 TPBGL TPM1 TPRG1 TPT1 TRAF3IP2 TRAM2 TRAPPC12 TRDN TRHDE TRIM31 TRIM52 TRIM67 TRIM7 TRMT2B TROAP TRPC7 TRPM2 TSBP1 TSC22D1 TSHZ3 TSKU TSPAN14 TSPAN18 TSPEAR TSPOAP1 TTBK2 TTC21B TTC23L TTC28 TTC3 TTC36 TTC39A TTC39C TTLL1 TTLL10 TTN TUB TXNDC12 UBAC2 UBE2D3 UBE2E1 UBE2Q1 UBE2R2 UBOX5 UBQLN1 UBXN7 UCKL1 UFL1 UGDH UMODL1 UNC45A UNC5B UNC5C UPK1A UQCRB URB1 USH2A USP12 USP2 USP3 USP30 USP6NL USP7 UST UXT VAC14 VASH1 VAV3 VCAN VIM VIPR1 VLDLR VPS13A VPS9D1 VSIG10L VWA8 WAC WARS2 WASF3 WASHC5 WDFY3 WDR86 WEE2 WLS WNT5A WT1 WWC2 WWC3 WWOX WWP1 WWTR1 XIAP XIRP2 XPC XXYLT1 YEATS2 YWHAH ZBED3 ZBED5 ZBTB1 ZBTB11 ZBTB20 ZBTB21 ZBTB46 ZBTB47 ZBTB7C ZEB1 ZEB2 ZFAT ZFHX2 ZFHX4 ZFPM1 ZFPM2 ZFX ZFY ZGRF1 ZIC4 ZIM2 ZKSCAN7 ZMIZ1 ZMYM4 ZMYND10 ZNF114 ZNF133 ZNF197 ZNF213 ZNF22 ZNF232 ZNF277 ZNF30 ZNF32 ZNF337 ZNF341 ZNF350 ZNF385A ZNF385D ZNF407 ZNF433 ZNF436 ZNF45 ZNF451 ZNF460 ZNF474 ZNF497 ZNF503 ZNF516 ZNF528 ZNF529 ZNF561 ZNF566 ZNF571 ZNF630 ZNF649 ZNF652 ZNF667 ZNF674 ZNF687 ZNF710 ZNF775 ZNF790 ZNF793 ZNF878 ZNRF3 ZRANB2 ZSCAN16 ZSCAN5A ZSWIM8
Column: 12864_2024_11017_MOESM18_ESM.xlsx-Supplementary_Table_2-Id

Genes (1554): A1BG A2M A2ML1 AADACL2 ABCA9 ABCC5 ABHD15 ABR ACBD3 ACOXL ACSL3 ACSL6 ACTA2 ACTR3 ACVR2B ADAMTS19 ADAMTS9 ADAMTSL4 ADARB2 ADD3 ADGRA1 ADGRD1 ADGRF5 ADGRL1 ADGRL3 ADIPOQ ADIRF ADNP ADORA2A ADPGK AFAP1 AGAP2 AGBL1 AGBL4 AGBL5 ALDH1A2 ALDH1A3 ALDH1L1 ALG13 ALG14 ALKBH3 ALOX12 ANK2 ANKRD33B ANKRD34C ANKRD44 ANKRD65 ANO1 ANO3 AP1G2 AP4B1 APOA1 APOBEC3B AQP2 AQP4 AQP5 ARAP1 ARF4 ARHGAP15 ARHGAP26 ARHGAP28 ARHGAP29 ARHGAP31 ARHGAP42 ARHGAP44 ARHGAP5 ARHGEF17 ARHGEF18 ARHGEF19 ARHGEF2 ARHGEF26 ARHGEF3 ARHGEF35 ARHGEF4 ARHGEF7 ARMC2 ARMCX3 ARPP21 ARRDC1 ARRDC3 ARSD ASAH1 ASB15 ASB16 ASH1L ASIC4 ASMTL ASTN2 ATG10 ATOX1 ATP11A ATP13A4 ATP13A5 ATP1A1 ATP1B3 ATP2A1 ATP2B1 ATP2C2 ATP6V0E2 ATP6V1B1 ATXN1 ATXN2 ATXN7L3 B3GALT1 B3GALT5 B4GALT1 B4GALT4 BAALC BACE1 BACH1 BASP1 BAZ1A BAZ2B BBOX1 BCAN BCAR3 BCDIN3D BCL10 BCL2L1 BDNF BEAN1 BET1 BFSP2 BHLHE40 BICD1 BICRA BIRC6 BMAL2 BMF BMP7 BMP8B BNC2 BOK BRPF3 BRWD1 BSG BSN BTBD3 BTBD9 BTG3 BTNL2 BZW1 C10orf67 C10orf71 C10orf95 C1QTNF1 C1QTNF7 C1QTNF9 C1RL C1orf167 C2 C2CD4D C4A C4B C5orf34 C6orf47 C8orf34 CA3 CACNA1C CACNA1G CACNA2D1 CACNA2D3 CACTIN CADM2 CADM3 CALCRL CALHM6 CALML3 CAMTA1 CAMTA2 CAPS2 CARD11 CARD8 CARNMT1 CARS1 CASK CATIP CAVIN2 CBLL1 CBR1 CBR3 CCDC13 CCDC148 CCDC18 CCDC183 CCDC28A CCDC39 CCDC90B CCL3 CCN2 CCN5 CCND2 CCNT2 CCNY CD101 CD109 CD200R1L CD27 CD300LD CD44 CD63 CD81 CDC42 CDH18 CDH23 CDH8 CDK5R2 CDK6 CDKN2B CDYL CEACAM16 CEACAM19 CEBPB CELF2 CENPN CEP250 CERS3 CERS6 CFAP20DC CFAP418 CFAP44 CFAP61 CFLAR CFTR CHL1 CHMP1B CHMP3 CHN2 CHODL CHRM3 CIRBP CKMT2 CLASP1 CLCA4 CLDN10 CLEC12A CLIP1 CLN8 CLRN1 CLSTN2 CLYBL CMKLR2 CNIH3 CNOT10 CNPY2 CNTFR CNTN4 CNTNAP2 COA6 COL16A1 COL18A1 COL4A2 COL5A1 CORO1A CPB2 CPEB1 CPNE8 CPVL CREB3L2 CRPPA CRTC3 CSMD2 CSNK1G2 CSRP1 CSRP3 CTBP1 CTNNA1 CTNNA2 CTXN2 CXXC4 CXXC5 CYLD CYP1B1 CYP2U1 CYP4A22 CYP51A1 CYYR1 DAAM2 DAB1 DACT3 DAOA DARS1 DBH DBX2 DCHS1 DCST1 DCTN1 DCUN1D2 DDC DDIT4L DDN DDX11 DDX39B DDX59 DENND3 DENND5B DENND6A DEPDC1 DEPTOR DGUOK DHDDS DHRS4 DIAPH1 DIAPH2 DIAPH3 DICER1 DIO2 DIP2C DIRAS3 DIS3L DLG1 DLG2 DLG3 DLG5 DLGAP1 DLGAP2 DLGAP4 DLX6 DMD DMPK DMTF1 DNAAF3 DNAH17 DNAH8 DNAJB8 DNAJC27 DNAJC9 DNMBP DNMT3L DNPEP DOCK4 DOCK8 DOCK9 DPP10 DPP9 DPYD DRC11 DRC4 DSCAM DSEL DSG1 DSG2 DST DTD1 DTNB DUT DYNLRB2 DYRK3 E2F8 EAF1 ECE1 EDNRB EDRF1 EEF1A1 EFCAB14 EFCAB6 EFHD2 EGFLAM EGFR EGLN3 EHBP1 EHD4 EHHADH EHMT2 EIF1AX EIF1B ELAVL4 ELF3 ELFN1 ELMO1 ELN ELOA ELOVL2 EMC1 EML2 EML4 EML6 ENO1 ENOX1 ENTPD1 ENTPD3 EP300 EPB41L1 EPB41L4A EPC1 EPCIP EPHA1 EPHA2 EPHA5 EPN2 EPS15 ERCC8 ERICH3 ERICH6 ESAM ETS1 ETV5 ETV7 EVA1A EVX1 EXD2 EXOC3 EXOSC10 EXTL3 EZR F10 F11 FABP6 FAF1 FAM131B FAM135A FAM13A FAM13B FAM167A FAM170B FAM181A FAM222A FAM3D FAM53B FAM78B FANK1 FARP1 FARSA FBXL19 FBXO34 FBXW7 FER1L6 FEZF1 FGD5 FGF10 FGF12 FGF13 FGF14 FHAD1 FIBCD1 FKBP14 FKTN FLG FLNB FLNC FLVCR2 FMNL1 FMR1 FNDC1 FOCAD FOSL2 FOXC2 FOXD1 FOXD2 FOXD3 FOXG1 FOXN3 FOXO6 FOXP1 FOXP4 FREM2 FRMD3 FRMD6 FRMPD3 FRMPD4 FRY FSIP2 FTCD FUT8 FZD10 G2E3 GABARAPL1 GABPB1 GABRG3 GALNT16 GAS6 GASK1B GATA2 GATA3 GATA6 GBX2 GCC2 GDF5 GDNF GEMIN7 GFOD1 GINS4 GK GLIS2 GLIS3 GLYCTK GNA14 GNAO1 GNAS GNG12 GOLGA4 GORAB GP6 GPAT4 GPC5 GPC6 GPR158 GPR50 GPRC5D GRAMD1A GREM1 GRHL3 GRID1 GRIK1 GRK3 GRM3 GRM5 GRM7 GRM8 GRPEL2 GRTP1 GSN GSTCD GTF2I GTF3C2 GYG2 H1-10 HACL2 HAND2 HAS2 HCFC1 HDAC11 HDAC2 HDAC4 HDAC9 HDHD5 HEATR3 HEBP1 HECW2 HELZ HERPUD2 HEXA HEXIM2 HEY2 HHATL HHIP HID1 HIF1A HILPDA HIPK1 HLA-DQB1 HLA-F HLCS HLTF HLX HM13 HMGA2 HMGN3 HMMR HNF1A HNF4A HOMER3 HORMAD2 HOXA10 HOXA11 HOXC13 HPN HS3ST5 HS6ST2 HSD11B1 HSD17B1 HSD17B3 HSDL2 HSPA12A HSPA2 HTR2A HTR3E HTR5A HTT HUNK HYI ICA1 ID2 IDH1 IDI2 IER3 IER5L IFNG IFT74 IGBP1 IGF2 IGF2BP2 IGFBP7 IGFL2 IGSF11 IGSF21 IGSF22 IL12A IL1R1 IL20RB IL21 IL21R IL6 IL6R ILRUN INHBA INKA2 INO80 INO80D INSYN1 INTS6 INTS6L INTS9 IPO9 IQCF5 IQCH IQCJ-SCHIP1 IRAG1 IRF1 IRS4 IRX4 ISM1 ITCH ITFG1 ITFG2 ITGA2 ITGA5 ITGA6 ITGA9 ITGB2 ITGB5 ITGB8 ITIH4 ITPK1 ITPKB ITPRIP JAKMIP2 JAKMIP3 JARID2 JAZF1 JDP2 JMJD1C JRKL KANSL1 KANSL1L KAZN KBTBD11 KCNAB1 KCND3 KCNH7 KCNIP1 KCNIP2 KCNJ2 KCNJ6 KCNK15 KCNMA1 KCNMB2 KCNQ1 KCNQ2 KCNQ5 KCTD21 KDM4A KHDC1 KIAA1614 KIAA1671 KIAA2012 KIF1C KIF23 KIF25 KIF26B KIF5C KIF9 KIRREL3 KIZ KLC2 KLC4 KLF3 KLHL30 KLHL6 KLRK1 KMT2A KMT2E KRABD1 KRT10 KRT7 KRT73 KRTAP5-1 KRTAP5-2 KTN1 L1CAM L3MBTL2 L3MBTL4 LACTB2 LAMA4 LAMA5 LAMC1 LAMP5 LAMTOR5 LANCL1 LARGE1 LARS2 LATS2 LBX1 LBX2 LCMT1 LCT LDLRAD4 LEF1 LEMD1 LENG8 LGALS8 LGR4 LHFPL3 LHX5 LIF LIFR LILRB1 LIMD1 LIMS1 LIN28B LINGO1 LIPC LIPE LIX1 LIX1L LMCD1 LMF1 LMLN LMNTD2 LMO7 LMX1A LNX1 LOXL1 LPGAT1 LPP LRP1 LRP4 LRRC2 LRRC3B LRRC52 LRRC7 LRRTM4 LSAMP LURAP1L LY86 LYPLAL1 LYST LZTS1 MACC1 MACROD2 MADCAM1 MADD MAFA MAGEA4 MAGEA8 MAGI1 MAGI2 MAL2 MALT1 MAMDC2 MAP3K14 MAP3K20 MAP3K4 MAP3K5 MAP4K1 MAPK10 MAPKAPK5 MAPRE3 MAPT MARCHF11 MAST3 MAST4 MATN1 MBNL1 MCCC1 MCF2L MCHR2 MCM3AP MCM8 MCPH1 MCTP1 MDC1 MDN1 MECOM MED4 MED8 MEF2C MEIS1 MELTF MGAT3 MIA2 MID1IP1 MIF MIS18A MKLN1 MKNK1 MKX MLIP MME MMEL1 MMP2 MMP25 MMP9 MNX1 MORC1 MORC2 MORF4L2 MPPED2 MPRIP MRAP MRGPRF MRGPRG MRPL20 MRPL23 MRPS16 MRPS9 MRTFA MSANTD2 MSC MTMR3 MTOR MTUS2 MUC12 MUC5B MYADM MYB MYCBP2 MYCL MYG1 MYL12A MYL12B MYL6B MYLK MYO16 MYO18B MYO1B MYO3B MYOCD MYOM3 MYOZ3 MYRF MYT1L MZF1 NAALADL2 NADK2 NALCN NAPA NARF NAV2 NCAM1 NCBP2 NCF4 NCKAP5 NCOA7 NDFIP2 NDNF NDP NDST1 NDUFB2 NDUFV2 NEBL NECTIN1 NECTIN3 NECTIN4 NEURL1 NEUROG2 NEXN NFIA NFYC NGF NGFR NHERF1 NHS NIFK NINJ2 NKTR NKX2-1 NKX2-2 NLGN1 NLGN4Y NMBR NNT NOP14 NOP53 NPAS2 NPHP3 NPSR1 NPY2R NQO2 NR2F1 NR2F2 NREP NRG3 NRSN2 NRXN2 NTM NTRK3 NUCB1 NUP153 NUTM2A NUTM2B NXT1 OBI1 OBSCN OCIAD1 ODF2 OGFR OIP5 OOEP OPA1 OR2A1 OSBPL10 OSGEPL1 OSTM1 OSTN OTUD6B OTX2 OVCH1 OVOL1 OXCT1 OXR1 P3H2 P4HA2 P4HA3 PABPC1L2B PABPC4 PABPC5 PACRG PAK6 PALLD PAN3 PANK1 PANK2 PAPLN PAPPA PAQR5 PAQR9 PARD6G PARM1 PARP11 PAX8 PAXBP1 PAXIP1 PBX1 PCBP1 PCBP3 PCCA PCDH9 PCED1B PCF11 PCOLCE PCSK6 PCYT1B PDC PDCD4 PDE11A PDE2A PDE3A PDE4B PDE6B PDE9A PDK4 PDLIM7 PDYN PDZRN3 PEF1 PENK PEX5L PFN2 PGAP4 PGM5 PGR PHACTR2 PHACTR3 PHC2 PHEX PHKA1 PHKA2 PHLDA1 PHOX2B PIGO PIK3C2B PIK3CD PINK1 PITPNA PITPNM2 PITRM1 PITX1 PIWIL4 PKD1L1 PKIA PKN2 PKP4 PLA2G4C PLA2G4E PLBD1 PLCB2 PLCE1 PLCG1 PLCH1 PLCL2 PLCXD2 PLPPR5 PLS1 PLS3 PLSCR5 PLXNB3 POC1B POLH POPDC1 POT1 POTEF POTEH POU2F2 POU6F2 PPEF1 PPFIA2 PPIC PPM1F PPP1R12A PPP1R14B PPP1R15B PPP1R26 PPP1R35 PPP1R9A PPP3CB PPP4R1 PRC1 PRDM6 PRDM8 PRDX6 PRICKLE2 PRKAG1 PRKAG2 PRKAR1B PRKAR2A PRKAR2B PRKCA PRKCE PRKCH PRKCQ PRKCZ PRKG1 PRKG2 PRKX PRMT5 PROSER2 PROX1 PRPF31 PRPH PRR29 PRR7 PRRT3 PRRX2 PSD2 PSG8 PSMA3 PSMB8 PSMD6 PSMG3 PSPC1 PTCHD1 PTGES2 PTOV1 PTPRD PTPRG PTPRJ PTPRK PTPRN2 PTPRT PVR PXN PXT1 PYCARD R3HDML RAB11B RAB33B RAB5C RABGAP1L RAD21 RAD51 RAET1E RAI1 RALGPS2 RALY RAMP2 RAP2C RAPGEF4 RARA RASAL2 RASGRF2 RASSF1 RASSF8 RBM15 RBM25 RBM26 RBM38 RBM5 RBMS3 RBPMS RCC2 RCCD1 RDH10 REPIN1 RERE RERG RETREG1 RFX5 RGMB RGPD4 RGS5 RHOQ RHOXF1 RHPN1 RIOK2 RIPOR3 RMDN2 RMP64 RNASEH2B RNF103 RNF157 RNF185 RNF186 RNF207 RNF213 RNF217 RNF32 RNF43 ROPN1L ROR1 RORA RORB RPH3AL RPS6KA2 RPS6KB2 RRM1 RTCA RUFY1 RUNDC3A RUNX2 RUNX3 RUSC1 RUVBL1 RXYLT1 SACK1A SACK1C SACS SAMD12 SAMSN1 SAP30L SAPCD1 SATB1 SATB2 SBF2 SBNO1 SCAMP1 SCAND3 SCEL SCG5 SCN1A SCN9A SCOC SCP2D1 SCTR SCUBE1 SDAD1 SDCBP2 SDK1 SEC23A SEC24B SEC62 SEMA3B SEMA3F SEMA5A SEMA6A SEPSECS SEPTIN4 SERTAD3 SERTAD4 SETD4 SEZ6L SFTPD SGMS1 SGMS2 SGO1 SGSM3 SH3BP5 SH3PXD2A SH3RF3 SHANK2 SHROOM3 SIAH2 SIDT1 SIGLEC10 SIM1 SIPA1L1 SIRPG SIX3 SKAP1 SLC12A5 SLC12A9 SLC14A2 SLC16A1 SLC16A12 SLC18A2 SLC1A2 SLC24A3 SLC25A21 SLC25A25 SLC25A30 SLC25A34 SLC25A48 SLC25A5 SLC26A4 SLC26A5 SLC28A2 SLC2A9 SLC35F3 SLC38A2 SLC39A12 SLC41A3 SLC44A4 SLC4A8 SLC5A4 SLC6A1 SLC6A12 SLC6A17 SLC7A11 SLC7A14 SLC8A1 SLC9A3 SLC9A9 SLCO4A1 SLCO5A1 SLFNL1 SLIT1 SLIT3 SMAD1 SMAD5 SMARCA5 SMARCAL1 SMG7 SMIM10L2B SMIM15 SMYD3 SNAI3 SNAP25 SNAP47 SNCA SNED1 SNRK SNTG2 SNX10 SNX9 SOCS2 SORCS3 SORL1 SOX21 SOX5 SOX9 SP2 SPACA6 SPAG5 SPART SPATA13 SPATA17 SPATA3 SPCS3 SPIN4 SPINT1 SPNS2 SPON1 SPRY4 SPTBN1 SRD5A3 SREBF2 SRGAP2 SRGAP3 SRI SRRM2 SSBP3 SSTR5 ST3GAL3 ST3GAL5 ST3GAL6 ST7 ST8SIA6 STAG2 STARD13 STARD4 STARD7 STAT4 STAU2 STEAP2 STEAP3 STIM1 STIM2 STK24 STK32A STPG2 STPG3 STX18 STXBP5 SUCLA2 SUGCT SUPT4H1 SV2C SYBU SYN3 SYNE1 SYNGAP1 SYNM SYNPO2L SYNPR SYP SZT2 TAB2 TAB3 TACR3 TAF1A TAGAP TANK TAPT1 TAT TAX1BP1 TBC1D22A TBC1D26 TBC1D8 TBL1XR1 TBX18 TBX2 TBX3 TBX5 TCEAL3 TCERG1L TCF4 TDRKH TEDC2 TENM3 TESC TET2 TEX26 TEX36 TFAP2A TFAP2E TFPI TGFB2 TGFB3 THAP7 THAP9 THBS1 THBS3 THBS4 THEM5 THOC3 THOC7 THRB THSD4 THUMPD3 THY1 TIAM1 TICAM2 TINAG TIPARP TLR8 TM4SF1 TM4SF19 TMC3 TMCC2 TMCO1 TMEFF2 TMEM108 TMEM132D TMEM139 TMEM147 TMEM202 TMEM212 TMEM220 TMEM254 TMEM26 TMEM44 TMEM51 TMEM72 TMEM82 TMEM92 TMEM9B TMLHE TMPO TMSB15B TMX4 TNFRSF10A TNFRSF14 TNK2 TNS1 TOB1 TONSL TP73 TPBGL TPM1 TPRG1 TPT1 TRAF3IP2 TRAM2 TRAPPC12 TRDN TRHDE TRIM31 TRIM52 TRIM67 TRIM7 TRMT2B TROAP TRPC7 TRPM2 TSBP1 TSC22D1 TSHZ3 TSKU TSPAN14 TSPAN18 TSPEAR TSPOAP1 TTBK2 TTC21B TTC23L TTC28 TTC3 TTC36 TTC39A TTC39C TTLL1 TTLL10 TTN TUB TXNDC12 UBAC2 UBE2D3 UBE2E1 UBE2Q1 UBE2R2 UBOX5 UBQLN1 UBXN7 UCKL1 UFL1 UGDH UMODL1 UNC45A UNC5B UNC5C UPK1A UQCRB URB1 USH2A USP12 USP2 USP3 USP30 USP6NL USP7 UST UXT VAC14 VASH1 VAV3 VCAN VIM VIPR1 VLDLR VPS13A VPS9D1 VSIG10L VWA8 WAC WARS2 WASF3 WASHC5 WDFY3 WDR86 WEE2 WLS WNT5A WT1 WWC2 WWC3 WWOX WWP1 WWTR1 XIAP XIRP2 XPC XXYLT1 YEATS2 YWHAH ZBED3 ZBED5 ZBTB1 ZBTB11 ZBTB20 ZBTB21 ZBTB46 ZBTB47 ZBTB7C ZEB1 ZEB2 ZFAT ZFHX2 ZFHX4 ZFPM1 ZFPM2 ZFX ZFY ZGRF1 ZIC4 ZIM2 ZKSCAN7 ZMIZ1 ZMYM4 ZMYND10 ZNF114 ZNF133 ZNF197 ZNF213 ZNF22 ZNF232 ZNF277 ZNF30 ZNF32 ZNF337 ZNF341 ZNF350 ZNF385A ZNF385D ZNF407 ZNF433 ZNF436 ZNF45 ZNF451 ZNF460 ZNF474 ZNF497 ZNF503 ZNF516 ZNF528 ZNF529 ZNF561 ZNF566 ZNF571 ZNF630 ZNF649 ZNF652 ZNF667 ZNF674 ZNF687 ZNF710 ZNF775 ZNF790 ZNF793 ZNF878 ZNRF3 ZRANB2 ZSCAN16 ZSCAN5A ZSWIM8
Column: 12864_2024_11017_MOESM18_ESM.xlsx-Supplementary_Table_2-Sense_gene

Paper: PMC11603882 (part 1 of 3)
